Paper: PMC3535308
Source: Rummagene, which extracts columns of genes from supplementary tables. Genes are given as human symbols even where the study used another organism, and not in the table's order.

Column: v1.xml-Table_1-Host_cell_protein
Genes (7): TBP PABPC1 PCBP2 SSB PTBP1 GTF3C1 CREB1
